Paper: PMC4699913 (part 1 of 2)
Source: Rummagene, which extracts columns of genes from supplementary tables. Genes are given as human symbols even where the study used another organism, and not in the table's order.

Column: ppat.1005346.s009.xlsx-M-phase_Proteins-Gene_symbol
Caption: were mitosis-related as assessed by the David Gene Functional Classification tool plus literature curation (**S4 Table**)  A list of BGLF4-regulated phosphoproteins involved in the mitotic phase of the cell cycle.(XLSX)  Click here for additional data file
Genes (137): AKAP8, ANAPC1, ANAPC10, ANAPC7, ANLN, ARHGEF2, ASPM, ATM, AURKA, AURKB, BIRC5, BUB1, BUB1B, BUB3, CCNB2, CCNK, CD2AP, CDC20, CDC23, CDC25C, CDC5L, CDC7, CDCA2, CDCA3, CDCA5, CDCA8, CDK1, CDK7, CENPB, CENPC, CENPF, CENPN, CENPT, CEP120, CIT, CKAP2, CKAP5, CLASP1, CLASP2, CNTROB, DBF4, DLGAP5, DSN1, DYNC1H1, ERCC6L, ESCO1, ESCO2, FBXO5, H2AX, HAUS6, HJURP, HSPA2, ILF3, INCENP, KIF11, KIF18B, KIF20A, KIF20B, KIF22, KIF23, KIF2A, KIFC1, KMT5A, KNL1, KNTC1, KPNA2, LIG3, MAD1L1, MAD2L1BP, MAPRE2, MCM2, MKI67, MPHOSPH6, MSH6, NBN, NCAPD2, NCAPG, NCAPH, NCOR1, NDE1, NEK2, NEK9, NIPBL, NPM1, NSL1, NUCLEOLIN, NUF2, NUMA1, NUSAP1, OIP5, PBK, PBRM1, PCNT, PDS5A, PDS5B, PKMYT1, PLK1, PPP1CA, PPP1CC, PPP1R10, PRC1, PRKAR2A, PSMC3IP, PSRC1, PTTG1, RAD50, RANBP1, RB1, RBM7, RCC1, RCC2, RPA1, RRS1, SACK1D, SGO1, SGO2, SIRT2, SKA2, SMC1A, SMC3, SMC5, SPAG5, STAG1, STMN1, SUGT1, TACC3, TARDBP, TIMELESS, TIPIN, TOP3A, TPX2, TTK, TTN, TUBB, TUBG1, ZC3HC1, ZNF318

Column: ppat.1005346.s008.xlsx-DNA_Damage_Response_Proteins-Gene_symbol
Caption: damage-related as assessed by the David Gene Functional Classification tool (https://david.ncifcrf.gov/) plus literature curation (**S3 Table**)  A list of BGLF4-regulated phosphoproteins involved in the DNA damage response pathway.(XLSX)  Click here for additional data file
Genes (115): AATF, ACD, AIFM1, ARID3A, ASF1A, ATM, ATR, ATRIP, BARD1, BAZ1B, BBC3, BCLAF1, BLM, BRCA1, CBX4, CDK1, CDK7, CHAF1A, CHAF1B, CHD1L, CHD4, DAXX, DDB2, DTX3L, EME1, EMSY, EPC2, ESCO1, ESCO2, FAAP100, FANCI, GTSE1, H2AX, IFI16, INTS3, KAT5, KIF22, LIG1, LIG3, LIG4, LYN, MAP2K6, MAPK14, MCM2, MCM3, MCM4, MCM6, MDC1, MEN1, MORC2, MSH6, MUS81, NBN, NCOA6, NONO, PALB2, PARP1, PCNA, PIAS1, PML, PMS2, POLD2, POLD3, POLE, PPM1D, PPP1CB, PRKDC, PTTG1, RAD17, RAD18, RAD23A, RAD50, RBM14, RBM4, RBX1, RECQL5, RFC1, RFC2, RFC3, RIF1, RNF40, RPA1, SETMAR, SETX, SFPQ, SIRT1, SMC1A, SMC3, SMC5, SMC6, SP100, SSRP1, SUMO1, SUMO2, SUMO3, SUPT16H, TERF2IP, TIMELESS, TIPIN, TOP2A, TOPBP1, TP53BP1, TRIM28, TRIP12, TTI1, UBR5, UHRF1, UIMC1, VCP, WDR33, WRNIP1, XPC, XRCC1, XRCC5, XRCC6

Column: ppat.1005346.s010.xlsx-Phospho-peptides_with_CDK_motif-Gene_symbol
Caption: examining the hyperphosphorylated sites, we extracted 233 phosphopeptides with a canonical CDK1 motif signature (**S5 Table**)  A list BGLF4-regulated phosphopeptides with canonical CDK1 motif.(XLSX)  Click here for additional data file
Genes (205): ARCN1, ARFGAP2, ARMC1, ASF1B, ATF7IP, BAG6, BAZ2A, BCOR, BIRC5, C14orf93, C1orf35, C9orf40, CBX4, CCDC86, CCDC88A, CCDC93, CD2AP, CDC20, CDC23, CDC7, CDCA2, CDCA5, CDK5RAP2, CENPT, CEP43, CIT, CLIP2, CNNM3, CNTROB, CXXC1, DAP, DAPL1, DAXX, DBNL, DDX24, DDX39A, DIDO1, DLGAP5, DNAJA1, DNMT1, DPF2, DSN1, E2F4, EEF1D, EFHD2, ELF2, EME1, EP400, EPSTI1, FAM110A, FAM111A, FAM241A, FAM53C, FASTK, FUBP3, GMPS, GTF2I, GTSE1, H1-4, H1-5, HEMGN, HIVEP1, HJURP, HMCES, HMGA1, HNRNPUL1, HUWE1, ILRUN, INCENP, INPP5D, IRF2BP1, JMJD1C, KCTD5, KDM2A, KDM2B, KHDRBS1, KIF11, KMT2B, KMT5C, KRTCAP2, LBR, LEMD3, LIG3, LIMA1, LIN54, LIN9, LMNB1, LMNB2, LRIF1, MAP2K6, MAP4K1, MAPK1IP1L, MARCKSL1, MCM2, MCPH1, MDC1, MECP2, MIS18BP1, MKI67, MLF2, MORC2, MPHOSPH6, MSH6, MSL1, MSL2, MTA1, NDE1, NFRKB, NOC2L, NOP2, NR2C2, NSD2, NSUN5, NUCKS1, NUF2, NUP35, ORC1, ORC2, OSBPL8, PAICS, PBK, PBXIP1, PCBP2, PDS5B, PDZD8, PKN1, POU2F1, PPM1D, PPP1CB, PPP1CC, PRMT2IP, PRPF38A, PRR11, PRR12, PRRC2A, PSRC1, PTTG1, RACGAP1, RAD18, RAI1, RANBP2, RANBP3, RANGAP1, RB1, RBL2, RBM12B, RBM27, RBM39, RC3H2, RECQL5, RFC1, RFC3, RNF213, RPL14, RREB1, RSF1, SAMHD1, SAP130, SETD2, SETDB1, SFPQ, SGPP1, SIRT2, SIT1, SLTM, SMARCA5, SMTN, SP140, SP2, SPEN, SRRM2, STK11IP, STMN1, STUB1, TACC3, TASOR, TASOR2, TCF20, TCP11L1, TK1, TMPO, TOP2B, TPR, TPX2, TRERF1, TRIP12, TRMT61A, TRPM7, TSPYL2, TTN, UFD1, VRK3, WAPL, WDR62, WIPF1, ZBTB48, ZC3H11A, ZC3H12D, ZC3HC1, ZMYM3, ZNF280C, ZNF318, ZNF609, ZNF644, ZSCAN29

Column: ppat.1005346.s011.xlsx-Nuclear_Pore_Proteins-Gene_symbol
Caption: noted increased phosphorylation of multiple nuclear pore proteins after BGLF4 expression (Fig 9 and **S6 Table**)  A list of BGLF4-regulated phosphoproteins involved in the nuclear pore complex.(XLSX)  Click here for additional data file
Genes (22): AHCTF1, CSE1L, KPNA2, KPNA3, KPNA4, KPNA5, NDC1, NUP107, NUP133, NUP153, NUP188, NUP210, NUP214, NUP35, NUP50, NUP98, POM121, RANBP2, RANGAP1, SUMO1, TPR, XPO1

Column: ppat.1005346.s006.xlsx-All_phosphosites_quantified-Gene_symbol
Caption: total of 7,568 unique phosphosites from 2,525 proteins were quantified in the MS analyses (**S1 Table**)  A complete list of phosphosites quantified.(XLSX)  Click here for additional data file
Genes (2454): AAAS, AAK1, AATF, ABCC1, ABCF1, ABI1, ABL2, ABRAXAS1, ABT1, ACACA, ACAD9, ACAP2, ACD, ACIN1, ACLY, ACTL6A, ACTR8, ADAM17, ADAR, ADD1, ADGRE5, ADNP, ADNP2, AEBP2, AFF4, AFTPH, AGAP2, AGFG1, AGGF1, AGO2, AGTPBP1, AHCTF1, AHCYL1, AHDC1, AIFM1, AIM2, AKAP1, AKAP11, AKAP13, AKAP17A, AKAP8, AKAP8L, AKNA, AKT1S1, ALDH16A1, ALG3, ALKBH5, ALYREF, AMFR, AMPD2, ANAPC1, ANAPC10, ANAPC2, ANAPC4, ANAPC5, ANAPC7, ANKHD1-EIF4EBP3, ANKLE2, ANKRA2, ANKRD13D, ANKRD17, ANKRD28, ANKS1A, ANKZF1, ANLN, ANP32E, AP1AR, AP1S1, AP2A1, AP2B1, AP3D1, APBB1IP, APBB2, APC, APEH, API5, APIP, APLF, APMAP, APOL2, APOOL, ARAP1, ARB2A, ARCN1, ARFGAP1, ARFGAP2, ARFGAP3, ARFGEF1, ARFGEF2, ARFIP1, ARGLU1, ARHGAP11A, ARHGAP12, ARHGAP15, ARHGAP17, ARHGAP27, ARHGAP30, ARHGAP35, ARHGAP4, ARHGAP45, ARHGAP9, ARHGEF1, ARHGEF18, ARHGEF2, ARHGEF6, ARID1A, ARID1B, ARID2, ARID3A, ARID4A, ARID4B, ARID5B, ARIH2, ARL6IP4, ARL6IP6, ARMC1, ARMC10, ARNT, ARPC1B, ARPC5L, ASCC3, ASF1A, ASF1B, ASH2L, ASMTL, ASPM, ASPSCR1, ATAD2, ATAD2B, ATAD3A, ATE1, ATF2, ATF7, ATF7IP, ATG16L1, ATG2B, ATG9A, ATM, ATN1, ATP11B, ATP11C, ATP13A1, ATP2A2, ATP6V0A2, ATR, ATRIP, ATRX, ATXN10, ATXN2, ATXN2L, ATXN7, ATXN7L3, AURKA, AURKB, AUTS2, BABAM1, BACC1, BACH2, BAD, BAG6, BAHD1, BANF1, BANP, BAP1, BARD1, BASP1, BAZ1A, BAZ1B, BAZ2A, BBC3, BBX, BCKDHA, BCL11A, BCL2L11, BCL2L13, BCL6, BCL7A, BCL7B, BCL7C, BCL9, BCLAF1, BCLAF3, BCOR, BCORL1, BCR, BEND3, BEND4, BET1, BET1L, BICRA, BICRAL, BIRC5, BLM, BLOC1S3, BMS1, BNIP3L, BOD1L1, BOP1, BORA, BORCS6, BPTF, BRAF, BRAT1, BRCA1, BRD1, BRD3, BRD4, BRD7, BRD8, BRD9, BRF2, BRI3BP, BRIP1, BRIX1, BRMS1, BRPF3, BRWD3, BSG, BTF3, BUB1, BUB1B, BUB3, BUD13, BUD31, BYSL, C11orf58, C14orf93, C19orf47, C1QBP, C1orf35, C1orf52, C2, C2CD2L, C2CD5, C5orf24, C9orf40, C9orf78, CAAP1, CABIN1, CAD, CALU, CAMK2G, CAMKK2, CAMSAP1, CANX, CAP1, CARD11, CARD19, CARHSP1, CARMIL2, CARS1, CASC3, CAST, CBFA2T2, CBFA2T3, CBFB, CBLL1, CBX1, CBX3, CBX4, CBX5, CBX6, CBX8, CC2D1A, CCAR1, CCAR2, CCDC12, CCDC124, CCDC43, CCDC6, CCDC71, CCDC71L, CCDC82, CCDC86, CCDC88A, CCDC88C, CCDC9, CCDC93, CCM2, CCNB2, CCNC, CCNK, CCNL1, CCNT1, CCNT2, CCNY, CCNYL1, CCP110, CCSAP, CCT3, CCZ1, CD19, CD22, CD2AP, CD2BP2, CD74, CDC16, CDC20, CDC23, CDC25C, CDC26, CDC27, CDC37, CDC5L, CDC7, CDC73, CDCA2, CDCA3, CDCA5, CDCA7L, CDCA8, CDK1, CDK11B, CDK12, CDK13, CDK14, CDK17, CDK19, CDK2, CDK5RAP2, CDK7, CDKN1B, CDKN2AIP, CDS2, CDT1, CDV3, CDYL, CEBPB, CEBPZ, CELF1, CEND1, CENPA, CENPB, CENPC, CENPF, CENPI, CENPN, CENPO, CENPT, CENPU, CEP120, CEP128, CEP131, CEP135, CEP152, CEP164, CEP170, CEP250, CEP350, CEP43, CEP57L1, CEP63, CEP72, CEP76, CERS2, CERS4, CETN2, CFL1, CFL2, CGGBP1, CHAF1A, CHAF1B, CHAMP1, CHCHD2, CHD1L, CHD3, CHD4, CHD7, CHEK1, CHERP, CHLSN, CHMP2B, CHRAC1, CHTF18, CHTOP, CIAPIN1, CIC, CIRBP, CIT, CIZ1, CKAP2, CKAP5, CLASP1, CLASP2, CLASRP, CLCN7, CLIP2, CLK1, CLK2, CLK3, CLK4, CLN3, CLN6, CLNS1A, CLP1, CLSPN, CLTA, CLTC, CMAS, CMTR1, CNBP, CNNM3, CNOT12, CNOT2, CNOT4, CNTRL, CNTROB, COA5, COG3, COG5, COIL, COMMD3-BMI1, COPA, COPB2, COPE, COPS7A, CORO1A, CPEB4, CPSF1, CPSF2, CPSF4, CPSF6, CPSF7, CRAMP1, CREB1, CREBBP, CREM, CROCC, CSDE1, CSE1L, CSNK1D, CSNK1E, CSNK2B, CSPP1, CSTF2, CSTF2T, CSTF3, CTCF, CTDSPL2, CTNNBL1, CTPS1, CTR9, CTTN, CUL4A, CUX1, CWC15, CXCR5, CXXC1, CXXC5, DAP, DAPL1, DAXX, DAZAP1, DBF4, DBI, DBN1, DBNL, DBP, DCAF1, DCAF11, DCAF12, DCAF5, DCAF6, DCLRE1A, DCLRE1C, DCP1A, DCP1B, DCP2, DCUN1D5, DDB2, DDI2, DDX1, DDX10, DDX17, DDX18, DDX20, DDX21, DDX23, DDX24, DDX39A, DDX39B, DDX3X, DDX41, DDX42, DDX46, DDX47, DDX5, DDX50, DDX51, DDX54, DDX55, DEAF1, DEF6, DENR, DFFA, DGCR8, DHCR7, DHX16, DHX29, DHX30, DHX36, DHX38, DHX8, DHX9, DIDO1, DIS3L2, DKC1, DLGAP5, DMAP1, DNAJA1, DNAJB6, DNAJC17, DNAJC19, DNAJC5, DNAJC9, DNM2, DNMBP, DNMT1, DNMT3B, DNPH1, DNTTIP1, DNTTIP2, DOCK2, DOCK8, DOCK9, DOK3, DOT1L, DPF2, DPM1, DPY19L1, DPY30, DPYSL2, DSN1, DSTN, DTX3L, DUS2, DUS3L, DUT, DYNC1H1, DYNC1I2, DYNC1LI1, DYNC1LI2, DYRK1A, E2F1, E2F4, E2F8, EBAG9, EBF1, ECT2, EDC3, EDC4, EED, EEF1B2, EEF1D, EEF1G, EEF2, EEFSEC, EFHD2, EFTUD2, EHBP1, EHBP1L1, EHF, EHMT1, EHMT2, EI24, EIF1, EIF1B, EIF2A, EIF2AK3, EIF2AK4, EIF2B4, EIF2B5, EIF2D, EIF2S1, EIF2S2, EIF3A, EIF3CL, EIF3E, EIF3G, EIF3H, EIF3J, EIF4A3, EIF4B, EIF4EBP1, EIF4ENIF1, EIF4G1, EIF4G2, EIF4G3, EIF5, EIF5B, EIF6, ELAVL1, ELF1, ELF2, ELF4, ELK3, ELK4, ELL, ELL3, ELMO1, ELOA, EMD, EME1, EML3, EML4, EMSY, ENAH, ENSA, EP300, EP400, EPB41, EPC1, EPC2, EPN1, EPN2, EPOP, EPRS1, EPS15L1, EPSTI1, ERCC6L, ERF, ERI1, ERICH1, ESCO1, ESCO2, ESF1, ESS2, ESYT1, ESYT2, ETAA1, ETS1, ETV3, ETV6, EVI2B, EXOC1, EXOC2, EXOC7, EXOSC1, EXOSC2, EXOSC5, EXOSC7, EXOSC9, EZH2, F11R, FAAP100, FAAP20, FAF1, FAM110A, FAM111A, FAM117A, FAM174C, FAM193A, FAM234B, FAM241A, FAM53C, FAM76B, FAM8A1, FANCD2, FANCE, FANCI, FARSA, FASN, FASTK, FBL, FBRS, FBRSL1, FBXL20, FBXO11, FBXO28, FBXO38, FBXO46, FBXO5, FCHO1, FCHO2, FDX1, FER, FGD2, FGD3, FHOD3, FIP1L1, FKBP15, FKBP1A, FKBP5, FKBP8, FLI1, FLII, FLYWCH1, FLYWCH2, FMNL1, FNBP1, FNBP4, FNDC3A, FNIP1, FOSB, FOXJ3, FOXK1, FOXK2, FOXN3, FOXO1, FOXO3, FOXP1, FOXP4, FSAF1, FTH1, FTSJ3, FUBP1, FUBP3, FUNDC2, FUS, FXR1, FXR2, FYTTD1, G2E3, G3BP1, G3BP2, GAPDH, GAPVD1, GATAD2A, GATAD2B, GBF1, GCFC2, GCSAM, GDAP1, GEMIN5, GFPT1, GID8, GIGYF1, GIGYF2, GINS2, GIT1, GIT2, GLI1, GLYR1, GMIP, GMPS, GNL1, GOLGA4, GOLGA6A, GOLGA6L6, GON4L, GORASP2, GOSR1, GPALPP1, GPATCH4, GPATCH8, GPBP1, GPBP1L1, GPKOW, GPN1, GPS1, GRB7, GRIPAP1, GRK2, GRK6, GRWD1, GSE1, GSK3B, GTF2B, GTF2F2, GTF2H1, GTF2I, GTF2IRD1, GTF3C1, GTF3C2, GTF3C3, GTF3C4, GTPBP1, GTSE1, GZF1, H1-10, H1-2, H1-4, H1-5, H2AX, H3-4, H4C13, HABP4, HACD3, HADHA, HARS2, HASPIN, HAUS6, HBP1, HBS1L, HCFC1, HCLS1, HDAC1, HDAC2, HDAC5, HDAC7, HDGF, HDLBP, HEATR1, HEATR5B, HECA, HECTD1, HECW2, HELLS, HELZ, HEMGN, HERC1, HERC2, HERPUD2, HEXIM2, HGH1, HIC2, HIPK2, HIRA, HIRIP3, HIVEP1, HIVEP2, HJURP, HLA-A, HLTF, HMBOX1, HMCES, HMG20A, HMG20B, HMGA1, HMGCS1, HMGN1, HMGN3, HMGN4, HMOX2, HNRNPA0, HNRNPA2B1, HNRNPA3, HNRNPAB, HNRNPC, HNRNPCL3, HNRNPD, HNRNPDL, HNRNPF, HNRNPH1, HNRNPH2, HNRNPH3, HNRNPK, HNRNPL, HNRNPLL, HNRNPM, HNRNPR, HNRNPUL1, HNRNPUL2, HOMEZ, HOXB4, HP1BP3, HSD17B4, HSF1, HSH2D, HSP90AA1, HSP90AB1, HSPA2, HSPBP1, HSPD1, HSPH1, HTATSF1, HUWE1, IARS1, IBTK, ICE1, ID2, IFI16, IFIH1, IFIT3, IFT54, IGF2BP1, IGF2BP2, IGF2BP3, IGF2R, IK, IKBKB, IKZF1, IKZF2, IKZF3, ILF2, ILF3, ILKAP, ILRUN, IMPDH2, INCENP, ING1, ING5, INO80B, INO80C, INO80D, INPP5D, INTS1, INTS10, INTS12, INTS3, INTS4, INTS5, INTS6, IP6K1, IQGAP1, IRAG2, IRF2, IRF2BP1, IRF2BPL, IRF3, IRF8, ITPR1, ITPR3, ITPRID2, ITSN2, IWS1, JADE1, JADE2, JAZF1, JMJD1C, JPT1, JUN, JUNB, JUND, KANK2, KANSL1, KANSL2, KANSL3, KAT5, KAT6A, KAT6B, KAT7, KCNAB2, KCTD18, KCTD5, KDM1A, KDM1B, KDM2A, KDM2B, KDM3A, KDM3B, KDM4A, KDM4B, KDM5A, KDM5C, KDM6A, KDM6B, KGD4, KHDRBS1, KHNYN, KHSRP, KIAA0040, KIAA0232, KIAA0753, KIAA1143, KIAA1958, KIDINS220, KIF11, KIF13B, KIF14, KIF18B, KIF1C, KIF20A, KIF20B, KIF21B, KIF22, KIF23, KIF2A, KIF2C, KIF4A, KIFBP, KIFC1, KLC1, KLC2, KLC4, KLF12, KLF16, KLHDC4, KLHL36, KMT2A, KMT2B, KMT2C, KMT2D, KMT5A, KMT5C, KNL1, KNOP1, KNTC1, KPNA2, KPNA3, KPNA4, KPNA5, KPNA6, KRI1, KRR1, KRTCAP2, KTN1, L3MBTL2, LAMTOR1, LARP1, LARP1B, LARP4, LARP4B, LARP7, LAS1L, LASP1, LBH, LBR, LCK, LCOR, LCORL, LCP1, LEF1, LEMD2, LEMD3, LENG1, LEO1, LIG1, LIG3, LIG4, LIMA1, LIMD2, LIN28B, LIN37, LIN52, LIN54, LIN9, LIPE, LMNA, LMNB1, LMNB2, LNPEP, LOC102724594, LPCAT4, LRBA, LRCH1, LRCH4, LRIF1, LRIG1, LRRC40, LRRC47, LRRFIP1, LRRFIP2, LRWD1, LSM14A, LSP1, LSR, LUC7L2, LUC7L3, LUZP1, LYN, LZTS1, M6PR, MACF1, MACROH2A1, MAD1L1, MAD2L1BP, MAFA, MAFK, MAGED2, MAML1, MAP1S, MAP2K2, MAP2K6, MAP3K1, MAP3K2, MAP3K7, MAP4, MAP4K1, MAP4K4, MAP7D1, MAP9, MAPK14, MAPK1IP1L, MAPK6, MAPRE2, MARCKSL1, MARF1, MARK2, MASTL, MATR3, MAVS, MAX, MBD1, MBD2, MBD3, MBIP, MBP, MBTD1, MCCC1, MCM2, MCM3, MCM3AP, MCM4, MCM6, MCM8, MCM9, MCMBP, MCPH1, MCRIP2, MCRS1, MDC1, MDH1, MDN1, MEAF6, MECP2, MED1, MED12, MED13, MED14, MED15, MED19, MED24, MED26, MED30, MED7, MED8, MED9, MEF2A, MEF2B, MEF2C, MEF2D, MEN1, MEPCE, METTL14, METTL16, METTL18, METTL3, MEX3C, MFAP1, MFF, MFSD6, MGA, MGME1, MIA2, MIA3, MIB2, MICAL3, MIDEAS, MIEF1, MIGA2, MIIP, MINK1, MIOS, MIS18BP1, MKI67, MKRN2, MLF2, MLLT10, MLLT6, MME, MNAT1, MNT, MNX1, MORC2, MPHOSPH10, MPHOSPH6, MPHOSPH8, MPLKIP, MPND, MPST, MPZL1, MRE11, MRGBP, MRTFA, MS4A1, MSANTD2, MSH6, MSL1, MSL2, MSL3, MSTO1, MTA1, MTA2, MTA3, MTCL1, MTDH, MTFR1, MTFR1L, MTFR2, MTHFD1L, MTMR1, MTMR12, MTMR14, MTMR3, MTMR6, MTOR, MTX3, MUS81, MXI1, MYBBP1A, MYBL1, MYBL2, MYC, MYCBP2, MYH9, MYL12A, MYLK, MYO18A, MYO1C, MYO1E, MYO9B, MYPOP, MYSM1, MZT2B, NAA10, NAA30, NAA35, NAB1, NABP2, NADK, NAF1, NAP1L1, NAP1L4, NAPA, NASP, NBAS, NBEAL2, NBN, NCAPD2, NCAPG, NCAPH, NCAPH2, NCBP1, NCBP3, NCF1, NCK1, NCOA2, NCOA3, NCOA5, NCOA6, NCOA7, NCOR1, NCOR2, NDC1, NDE1, NDRG3, NDUFV3, NECAP1, NECTIN1, NEDD1, NEK2, NEK9, NELFA, NELFB, NELFE, NEMP1, NEU3, NEURL4, NF1, NFAT5, NFATC1, NFATC2, NFATC2IP, NFATC3, NFATC4, NFIA, NFIB, NFIL3, NFRKB, NFX1, NFYA, NFYC, NGDN, NGRN, NHERF1, NIFK, NIN, NIPBL, NKRF, NMD3, NMNAT1, NMT1, NOB1, NOC2L, NOC3L, NOL12, NOL6, NOL8, NOL9, NOLC1, NOM1, NONO, NOP14, NOP2, NOP56, NOP58, NOPCHAP1, NOSIP, NPAT, NPM1, NPM3, NR2C1, NR2C2, NRDC, NRF1, NSD1, NSD2, NSD3, NSF, NSFL1C, NSL1, NSMCE3, NSMCE4A, NSRP1, NSUN2, NSUN5, NUBP1, NUCKS1, NUCLEOLIN, NUDT21, NUDT5, NUDT9, NUF2, NUFIP2, NUGGC, NUMA1, NUMB, NUP107, NUP133, NUP153, NUP155, NUP160, NUP188, NUP205, NUP210, NUP214, NUP35, NUP42, NUP50, NUP88, NUP93, NUP98, NUSAP1, NVL, OAS2, OBI1, OCIAD1, ODF2, OFD1, OGA, OGFR, OGT, OIP5, ORC1, ORC2, ORC3, ORC6, OSBP, OSBPL10, OSBPL11, OSBPL3, OSBPL8, OSBPL9, OSTM1, OTUD3, OTUD5, OTUD7B, OVOL2, OXSR1, PA2G4, PABIR1, PABIR2, PABPN1, PACS1, PADI3, PAFAH1B2, PAG1, PAGR1, PAICS, PAIP2B, PAK1IP1, PAK2, PAK4, PALB2, PALD1, PALM2AKAP2, PANK2, PAPOLG, PARN, PARP1, PARP12, PARP2, PATL1, PAX5, PAXBP1, PAXX, PBK, PBRM1, PBX2, PBXIP1, PCBP1, PCBP2, PCF11, PCGF1, PCGF6, PCIF1, PCM1, PCNA, PCNP, PCNT, PCYT1A, PDAP1, PDCD11, PDCD4, PDCD5, PDE12, PDHA1, PDHX, PDLIM5, PDPK1, PDS5A, PDS5B, PDZD8, PEA15, PEAK1, PELP1, PEX1, PEX19, PFKL, PGAM1, PGK1, PGM1, PGM3, PGRMC1, PGRMC2, PHC1, PHC2, PHC3, PHF1, PHF10, PHF11, PHF12, PHF20, PHF23, PHF3, PHF5A, PHF6, PHF8, PHIP, PHRF1, PI4K2A, PI4K2B, PI4KB, PIAS1, PIAS3, PIAS4, PICALM, PIEZO1, PIF1, PIH1D1, PIK3AP1, PITPNM1, PKM, PKMYT1, PKN1, PKN2, PKP4, PLCG1, PLCG2, PLCL2, PLEKHA2, PLIN3, PLK1, PLRG1, PLXNB2, PML, PMS2, PNISR, PNKP, PNN, PNPLA2, POC5, POGZ, POLA1, POLD2, POLD3, POLDIP3, POLE, POLE4, POLH, POLM, POLR1A, POLR1D, POLR1G, POLR2A, POLR2B, POLR3H, POM121, POP1, POU2F1, POU2F2, POU2F3, PPAN-P2RY11, PPARGC1B, PPFIA3, PPFIBP1, PPHLN1, PPIA, PPIE, PPIG, PPIL1, PPIL4, PPM1D, PPM1K, PPP1CA, PPP1CB, PPP1CC, PPP1R10, PPP1R12A, PPP1R15B, PPP1R18, PPP1R2, PPP1R35, PPP1R7, PPP1R9B, PPP2R5D, PPP3CC, PPP4R2, PPP6R1, PPP6R2, PPP6R3, PPWD1, PQBP1, PRC1, PRCC, PRDM10, PRDM2, PRDX3, PRIMPOL, PRKAB1, PRKAR1A, PRKAR2A, PRKAR2B, PRKCA, PRKCB, PRKCQ, PRKD2, PRKD3, PRKDC, PRKRA, PRMT2IP, PRORP, PROX1, PRP4K, PRPF19, PRPF3, PRPF31, PRPF38A, PRPF38B, PRPF40B, PRPSAP2, PRR11, PRR12, PRR14, PRR3, PRRC2A, PRRC2B, PRRC2C, PSD4, PSEN1, PSIP1, PSMA3, PSMA5, PSMC3IP, PSMD11, PSMD2, PSMD4, PSMF1, PSPC1, PSRC1, PTBP1, PTBP2, PTBP3, PTDSS2, PTGES3, PTGES3L-AARSD1, PTK2, PTK2B, PTMA, PTPN1, PTPN2, PTPN7, PTPRC, PTTG1, PUM1, PUM2, PURB, PUS7, PWP1, PWWP2A, PYGO2, R3HDM1, R3HDM2, RAB11FIP1, RAB14, RAB3A, RAB3GAP1, RAB6A, RAB7A, RAB8A, RABEP1, RABGGTB, RACGAP1, RAD17, RAD18, RAD21, RAD23A, RAD23B, RAD50, RAD51AP1, RAD54L2, RAD9A, RAI1, RALBP1, RALGAPA1, RALGAPA2, RALGAPB, RALGPS2, RALY, RAMAC, RANBP1, RANBP10, RANBP2, RANBP3, RANGAP1, RAPGEF1, RAPGEF2, RAPGEF6, RASSF6, RAVER1, RB1, RB1CC1, RBBP4, RBBP5, RBBP6, RBBP7, RBBP8, RBCK1, RBL2, RBM10, RBM12, RBM12B, RBM14, RBM15, RBM15B, RBM17, RBM22, RBM23, RBM25, RBM26, RBM27, RBM3, RBM33, RBM39, RBM4, RBM45, RBM4B, RBM5, RBM6, RBM7, RBM8A, RBMX, RBMXL1, RBPJ, RBX1, RC3H2, RCAN1, RCC1, RCC2, RCOR1, RCOR3, RCSD1, RECQL, RECQL5, REEP4, RELB, REPIN1, REPS1, RER1, RERE, REST, RETREG2, RETREG3, REXO4, RFC1, RFC2, RFC3, RFFL, RFPL4A, RFTN1, RFWD3, RFX1, RFX5, RFX7, RHBDF2, RIC1, RIC8A, RICTOR, RIF1, RIMS2, RIMS3, RING1, RIOK1, RIOK2, RIOX1, RIPOR2, RLF, RLIM, RMDN3, RMI1, RMI2, RNASEH2A, RNASEH2C, RNF10, RNF103-CHMP3, RNF113A, RNF168, RNF169, RNF20, RNF213, RNF214, RNF25, RNF4, RNF40, RNF6, RNF8, RNPC3, RPA1, RPAP3, RPL12, RPL14, RPL18, RPL29, RPL30, RPL4, RPLP0, RPLP2, RPRD1A, RPRD1B, RPRD2, RPS10, RPS14, RPS15, RPS17, RPS20, RPS27, RPS3, RPS3A, RPS6KA3, RPS6KB1, RPSA, RPTOR, RPUSD2, RRAS2, RRBP1, RREB1, RRM2B, RRP12, RRP15, RRP1B, RRP36, RRP8, RRP9, RRS1, RSBN1, RSBN1L, RSF1, RSL1D1, RTEL1, RTN4, RTTN, RUNX1, RUNX1T1, RUNX3, RYBP, S1PR4, SAAL1, SAC3D1, SACK1D, SACK1G, SAFB, SAFB2, SAMD1, SAMD9, SAMHD1, SAP130, SAP18, SAP30, SAP30BP, SAP30L, SARNP, SART1, SART3, SASH3, SASS6, SATB1, SAXO6, SCAF1, SCAF11, SCAF4, SCAF8, SCAMP1, SCAMP3, SCAP, SCFD1, SCNM1, SCRIB, SCYL2, SDAD1, SDCCAG8, SDE2, SEC16A, SEC22B, SEC31A, SEC61B, SEC62, SEMA4D, SENP1, SENP2, SENP3, SENP5, SENP6, SENP7, SEPTIN1, SEPTIN2, SEPTIN6, SEPTIN7, SEPTIN9, SERBP1, SET, SETD1A, SETD2, SETD5, SETDB1, SETDB2, SETMAR, SETX, SF1, SF3A1, SF3A3, SF3B1, SF3B2, SF3B3, SFPQ, SFSWAP, SFT2D2, SGO1, SGO2, SGPP1, SGTA, SH2B2, SH3BP1, SH3GL1, SH3KBP1, SHC1, SHCBP1, SHPRH, SIAH1, SIK3, SIN3A, SIN3B, SINHCAF, SIPA1L1, SIRT1, SIRT2, SIRT6, SIT1, SKA2, SKA3, SKI, SKIC2, SLAIN1, SLAIN2, SLC12A6, SLC16A1, SLC25A1, SLC25A11, SLC25A46, SLC29A2, SLC2A1, SLC33A1, SLC35B2, SLC38A1, SLC43A2, SLC4A1AP, SLC4A2, SLC4A7, SLC9A1, SLC9A7, SLCO4A1, SLF2, SLIRP, SLMAP, SLTM, SLU7, SLX4, SLX4IP, SLX9, SMAD2, SMAD3, SMARCA2, SMARCA4, SMARCA5, SMARCAD1, SMARCAL1, SMARCB1, SMARCC1, SMARCC2, SMARCD2, SMARCE1, SMC1A, SMC3, SMC4, SMC5, SMC6, SMCHD1, SMG1, SMG6, SMG7, SMG9, SMIM13, SMN1, SMNDC1, SMPD4, SMTN, SNAP23, SNAPIN, SND1, SNIP1, SNRNP200, SNRNP27, SNRNP48, SNRNP70, SNRPA, SNRPA1, SNRPC, SNRPD2, SNRPF, SNTB2, SNU13, SNUPN, SNW1, SNX2, SNX25, SOBP, SON, SOX5, SP1, SP100, SP110, SP140, SP140L, SP2, SP3, SPAG5, SPAG9, SPATS2, SPECC1, SPECC1L, SPEN, SPHK2, SPICE1, SPIN1, SPINDOC, SPRED2, SPRR2E, SQSTM1, SRCAP, SRCIN1, SRF, SRFBP1, SRP68, SRP72, SRPK1, SRPRA, SRRM1, SRRM2, SRRT, SRSF1, SRSF10, SRSF11, SRSF2, SRSF3, SRSF4, SRSF7, SRSF9, SSB, SSR1, SSRP1, SSX2IP, STAG1, STAG2, STAMBP, STARD3NL, STAT1, STAU1, STAU2, STIM1, STIM2, STK10, STK11IP, STK24, STK26, STK3, STK35, STK4, STMN1, STOML2, STRAP, STRBP, STRIP1, STRN, STRN3, STRN4, STUB1, STX5, STX6, STX7, SUB1, SUDS3, SUFU, SUGP1, SUGP2, SUGT1, SUMO1, SUMO2, SUMO3, SUN1, SUPT16H, SUPT20H, SUPT3H, SUPT5H, SUPT6H, SUPT7L, SUPV3L1, SURF6, SUV39H1, SUV39H2, SUZ12, SWAP70, SYAP1, SYMPK, SYNCRIP, SYNE1, SYNE2, SYNRG, SYTL1, SYVN1, TAB1, TACC1, TACC3, TADA2A, TAF12, TAF15, TAF4, TAF5L, TAF6, TAF7, TAF8, TAF9, TAGLN2, TAOK1, TAOK3, TARDBP, TASOR, TASOR2, TATDN2, TAX1BP3, TBC1D1, TBC1D10B, TBC1D15, TBC1D22A, TBC1D4, TBC1D5, TBL1XR1, TCEA1, TCERG1, TCF12, TCF20, TCF3, TCF4, TCF7, TCL1A, TCOF1, TCP1, TCP11L1, TDRD3, TENT4B, TERF1, TERF2, TERF2IP, TESPA1, TEX2, TEX264, TFAM, TFAP4, TFDP1, TFE3, TFEB, TFIP11, TFPT, TFRC, TGIF2, TGS1, THOC1, THOC2, THOC5, THOC6, THRAP3, THUMPD1, THYN1, TIA1, TIAL1, TICRR, TIGD1, TIMELESS, TIMM8A, TINF2, TIPIN, TJAP1, TJP2, TJP3, TK1, TKT, TLE3, TLK1, TLK2, TMBIM1, TMCC1, TMCC2, TMEM11, TMEM115, TMEM123, TMEM131, TMEM179B, TMEM201, TMEM230, TMEM245, TMEM41B, TMEM87B, TMPO, TMSB10, TMSB4X, TMX1, TMX2, TNFAIP3, TNFSF9, TNK2, TNRC6B, TNS3, TOE1, TOMM22, TOMM34, TOMM70, TONSL, TOP1, TOP2A, TOP2B, TOP3A, TOPBP1, TOR1AIP1, TOX4, TP53BP1, TP53I11, TP53INP1, TP53INP2, TPD52, TPD52L2, TPI1, TPR, TPT1, TPX2, TRA2A, TRA2B, TRAF4, TRAFD1, TRAK1, TRAM1, TRAPPC12, TRAPPC14, TRERF1, TRIM24, TRIM25, TRIM28, TRIM3, TRIM33, TRIM35, TRIM38, TRIM41, TRIP11, TRIP12, TRIT1, TRMT1, TRMT10A, TRMT10C, TRMT6, TRMT61A, TROAP, TRPM7, TRPT1, TRRAP, TSC1, TSC22D4, TSLIG2, TSPYL1, TSPYL2, TSSC4, TTC1, TTC33, TTC4, TTF1, TTF2, TTI1, TTK, TTLL12, TTN, TUBA4A, TUBB, TUBB4A, TUBG1, TUBGCP3, TWF2, TXLNA, TXLNB, TXLNG, TYK2, U2AF2, U2SURP, UBA1, UBA6, UBAP2, UBAP2L, UBE2C, UBE2J1, UBE2O, UBE2Q1, UBE3A, UBL4A, UBL7, UBN2, UBQLN4, UBR1, UBR4, UBR5, UBXN1, UBXN4, UBXN6, UBXN7, UCHL3, UFD1, UHRF1, UHRF2, UIMC1, UNC93B1, UNG, UNKL, UPF3A, USB1, USF1, USF2, USO1, USP1, USP10, USP11, USP13, USP16, USP19, USP20, USP24, USP34, USP36, USP39, USP42, USP7, USP8, UTP11, UTP14A, UTP14C, UTP18, UTP3, UTP6, VAMP4, VAMP8, VAPA, VAPB, VAV1, VCP, VCPIP1, VDAC1, VDAC2, VGLL4, VIPAS39, VIRMA, VPS13C, VPS13D, VPS50, VPS72, VRK1, VRK3, VTI1B, WAC, WAPL, WBP11, WDFY4, WDHD1, WDR12, WDR20, WDR26, WDR3, WDR33, WDR4, WDR43, WDR44, WDR46, WDR55, WDR59, WDR62, WDR7, WDR70, WDR75, WDR77, WDR81, WDTC1, WIPF1, WIZ, WNK1, WNK2, WRAP53, WRNIP1, WTAP, XAB2, XBP1, XPC, XPO1, XPO4, XRCC1, XRCC4, XRCC5, XRCC6, XRN2, YBX1, YEATS2, YJU2, YJU2B, YLPM1, YRDC, YTHDC1, YTHDC2, YTHDF2, YTHDF3, YWHAE, YY1, YY1AP1, ZBED4, ZBP1, ZBTB10, ZBTB14, ZBTB17, ZBTB18, ZBTB21, ZBTB3, ZBTB33, ZBTB34, ZBTB35, ZBTB37, ZBTB40, ZBTB44, ZBTB48, ZBTB5, ZBTB7A, ZBTB7B, ZBTB9, ZC3H11A, ZC3H12D, ZC3H13, ZC3H14, ZC3H15, ZC3H18, ZC3H4, ZC3H7A, ZC3H7B, ZC3H8, ZC3HAV1, ZC3HC1, ZCCHC8, ZCRB1, ZDHHC5, ZEB1, ZFC3H1, ZFHX3, ZFP36, ZFP36L1, ZFP64, ZFP91, ZFR, ZFX, ZFYVE19, ZFYVE26, ZGPAT, ZHX2, ZHX3, ZKSCAN1, ZKSCAN5, ZKSCAN8, ZMYM2, ZMYM3, ZMYM4, ZMYND11, ZMYND8, ZNF106, ZNF148, ZNF217, ZNF24, ZNF263, ZNF280C, ZNF280D, ZNF281, ZNF292, ZNF296, ZNF316, ZNF318, ZNF326, ZNF335, ZNF362, ZNF384, ZNF385A, ZNF407, ZNF428, ZNF444, ZNF446, ZNF451, ZNF462, ZNF507, ZNF516, ZNF518A, ZNF532, ZNF592, ZNF593, ZNF598, ZNF608, ZNF609, ZNF622, ZNF638, ZNF639, ZNF644, ZNF652, ZNF655, ZNF687, ZNF691, ZNF692, ZNF740, ZNF768, ZNF800, ZNF830, ZNHIT2, ZNHIT3, ZNHIT6, ZRANB2, ZSCAN21, ZSCAN29, ZSCAN5A, ZYX, ZZZ3
